Source: Rummagene, which extracts columns of genes from supplementary tables. Genes are given as human symbols even where the study used another organism, and not in the table's order.

Genes (6): AMPH, SLC17A9, SULF1, SEC14L4, SHISA2, TARP
Column: nihms-1529218.pdf-0-Gene; nihms-1529218.nxml--Gene
Caption: were DE in all MCF7 clones, of which two were upregulated (Figure 1C and **Table 1**)  Common DE genes in MCF7_SEPT9 clonesAMPHSEC14L4SHISA2SULF1SLC17A9TARPUPK1A-AS1

Genes (10): VCAN, ECEL1, TARP, NEK9, ARSJ, ZIC1, MICB, GAL, AMPH, TCN1
Column: NIHMS1529218-supplement-13.pdf-1-LCP1
Caption: MCF7_SEPT9_v1, MCF7_SEPT9_v2, and MCF7_SEPT9_v3 and compared the transcriptional profile to MCF7 control cells (MFC7_c) (**Supplementary Table 1**)

Genes (6): CAV1, SHISA2, AMPH, ATP8A1, CDH4, TARP
Column: NIHMS1529218-supplement-13.pdf-2-SULF1
Caption: MCF7_SEPT9_v1, MCF7_SEPT9_v2, and MCF7_SEPT9_v3 and compared the transcriptional profile to MCF7 control cells (MFC7_c) (**Supplementary Table 1**)

Paper: PMC6859949
